Paper: PMC12198032
Source: Rummagene, which extracts columns of genes from supplementary tables. Genes are given as human symbols even where the study used another organism, and not in the table's order.

Column: mmc1.pdf-1-Name
Genes (14): RPL26, RPL5, ADAR, SOX9, RPL11, CPA1, HSPA5, MDM2, NPM1, SRP68, NAT10, TCOF1, RPS6, UBTF
